Paper: PMC9447487
Source: Rummagene, which extracts columns of genes from supplementary tables. Genes are given as human symbols even where the study used another organism, and not in the table's order.

Column: Table2.docx-0-gene_id
Caption: Click here for additional data file
Genes (42): ACTB, ACTG1, AHNAK, ANXA1, ANXA2, B2M, CD74, COL1A1, COL1A2, COL3A1, DSP, EEF1A1, EEF2, ENO1, FLNA, FN1, GAPDH, HLA-A, HLA-B, HSPB1, JUP, KRT13, KRT14, KRT16, KRT17, KRT5, KRT6A, KRT6B, KRT6C, MYH9, NDRG1, PERP, PI3, PKM, PKP1, RPL8, S100A2, S100A8, S100A9, SFN, TPT1, YWHAZ

Column: Table2.docx-0-gene_name
Caption: Click here for additional data file
Genes (48): ACTB, ACTG1, AHNAK, ANXA1, ANXA2, B2M, CD74, COL1A1, COL1A2, COL3A1, DSP, EEF1A1, EEF2, ENO1, FLNA, FN1, GAPDH, HLA-A, HLA-B, HSPB1, JUP, KRT13, KRT14, KRT16, KRT17, KRT5, KRT6A, KRT6B, KRT6C, MT-ATP6, MT-CO1, MT-CO2, MT-CO3, MT-CYB, MT-ND4, MYH9, NDRG1, PERP, PI3, PKM, PKP1, RPL8, S100A2, S100A8, S100A9, SFN, TPT1, YWHAZ
